Paper: PMC13621680
Gene lists read by software from the paper's tables and supplementary files (Rummagene). Names were converted to human gene symbols, whatever the organism studied; row order is not kept.

Column: 42490_2026_120_MOESM2_ESM.csv--Participant
Genes (10): EXOSC6, EXOSC2, CDKN2D, EXOSC9, MRPL28, EXOSC1, TCEAL1, TPPP3, EXOSC10, EXOSC8
